Paper: PMC7204298
Gene lists read by software from the paper's tables and supplementary files (Rummagene). Names were converted to human gene symbols, whatever the organism studied; row order is not kept.

Column: 13059_2020_2009_MOESM2_ESM.xlsx-Sheet1-Unnamed_2
Caption: classes: (i) methyltransferases, (ii) pseudouridylases, and (iii) deaminases. For each annotated RMW [13, 41, 4**2**]  Additional file 2: Table S2. Duplication events of Catalytic RNA Writer Proteins (RMWs) used in this study
Genes (35): APOBEC3H, FBL, TRMT61A, DKC1, TRMT10B, RPUSD4, MRM2, NOP2, TRMT10A, THUMPD3, TRMT2A, ADARB1, FTSJ1, ADAT1, NSUN5, TFB1M, NSUN4, PUS7, METTL2A, PUSL1, TRMT9B, DIMT1, MEPCE, CDA, MRM1, TRMT5, ADAR, AICDA, TRUB1, TRMT1, RPUSD2, CMTR1, TRMT11, ADAT2, BUD23

Column: 13059_2020_2009_MOESM2_ESM.xlsx-Sheet1-Unnamed_3
Genes (54): PUS7L, FBLL1, TFB2M, PUS3, APOBEC1, METTL27, ADARB2, TRMT2B, TYW2, ALKBH8, METTL2B, APOBEC3A, NSUN6, CMTR2, APOBEC4, THUMPD3, METTL8, APOBEC3G, TRMT1L, RPUSD3, CMTR1, FTSJ3, ADAD1, TRUB1, TFB1M, NSUN4, BCDIN3D, APOBEC3D, TRMT61B, AICDA, NSUN7, APOBEC3B, ADAT3, FTSJ1, APOBEC2, NSUN5, TRUB2, RPUSD1, NSUN2, PUS1, TARBP1, APOBEC3H, NSUN3, THUMPD2, ADAT1, MRM3, METTL6, APOBEC3C, ADAD2, ADARB1, ADAR, TRMT10C, TRMT10B, APOBEC3F

Column: 13059_2020_2009_MOESM12_ESM.xlsx-Sheet1-Unnamed_1
Caption: Prism 8. All oligonucleotides used for qRT-PCR can be found listed in Additional file **12**  Additional file 12: Table S12. Primers used for qPCR
Genes (11): HENMT1, TRMT1L, NSUN4, METTL5, TRDMT1, GAPDH, NSUN7, RPUSD3, ADARB2, METTL1, BUD23

Column: 13059_2020_2009_MOESM1_ESM.xlsx-Tab1-Unnamed_1
Caption: history of 90 RNA modification writers as well as the gene expression patterns of **1**  Additional file 1: Table S1. List of human RNA modification–related proteins (RMPs) used in this study
Genes (145): OSGEP, TFB2M, RPUSD4, MPST, TRMT11, TPRKB, FTO, VIRMA, TRMT2A, FBL, CBLL1, HNRNPA2B1, ALKBH3, TRMT9B, METTL15, EIF3A, TRMT112, LAGE3, BUD23, NUBP1, ISCU, HNRNPC, PUS7, TYW3, THUMPD1, ELP5, YRDC, TRMT2B, METTL14, ADAT2, CTU2, PCIF1, MOCS3, ELP3, ADARB1, RRP8, NSUN7, ZCCHC4, DIMT1, TRMT5, BCDIN3D, METTL2B, METTL6, APOBEC3A, CMTR2, ALKBH8, TRMT1, RPUSD3, APOBEC3G, YTHDF1, EMG1, ALKBH1, TGS1, METTL3, RPUSD2, METTL4, PUS1, NAT10, ELP1, TP53RK, ADAT3, TRDMT1, ADAR, CIAO1, SERGEF, METTL9, TRMT10B, YTHDF3, TRMU, DUS2, MRM2, CDKAL1, JMJD6, METTL17, CDK5RAP1, MRM3, GTPBP3, ADARB2, TRMO, TYW2, METTL5, WDR4, YTHDC2, RPUSD1, SPOUT1, TFB1M, TRMT61A, RNMT, TRMT10A, OSGEPL1, TRMT6, WDR6, TRMT1L, THUMPD2, METTL1, TRUB2, WTAP, PUSL1, HSD17B10, ADAT1, TRIT1, METTL16, PUS7L, DKC1, METTL2A, PUS10, NSUN5, THG1L, NFS1, TRMT10C, CMTR1, APOBEC1, FBLL1, METTL8, ALKBH2, NSUN3, TARBP1, YTHDF2, HENMT1, PUS3, ADAD1, TRUB1, MEPCE, ZC3H13, YTHDC1, TRMT13, RBM15, NSUN6, FTSJ1, RBM15B, LCMT2, METTL27, THUMPD3, FTSJ3, CTU1, TRMT61B, NOP2, ELP4, ALKBH5, ADAD2, TRMT44, MTO1, QTRT1, NSUN2, NSUN4

Column: 13059_2020_2009_MOESM1_ESM.xlsx-Tab1-Unnamed_2; 13059_2020_2009_MOESM7_ESM.xlsx-Sheet1-Table_S7_Survival_p-values_of_RMPs_whose_expression_is_significantly_associated_with_survival
Caption: history of 90 RNA modification writers as well as the gene expression patterns of **1**  Additional file 1: Table S1. List of human RNA modification–related proteins (RMPs) used in this study
Genes (146): QTRT1, METTL2B, WDR4, NSUN4, TYW3, YTHDC1, PUS10, ALKBH3, METTL9, TP53RK, NSUN7, MTO1, NAT10, ZCCHC4, PUS7L, WTAP, CDKAL1, CTU2, PUSL1, ELP3, PUS3, TRMT44, TARBP1, RPUSD1, CTU1, CIAO1, TRMT10C, MOCS3, ALKBH2, METTL6, RPUSD4, ZC3H13, HNRNPA2B1, JMJD6, TRMO, TRMT10A, ALKBH5, PCIF1, FTSJ3, TRUB1, ELP1, METTL5, ADARB1, TRMT2B, YTHDF3, ADAR, TRMT2A, TRIT1, TRMT13, CBLL1, TFB2M, DKC1, ELP4, TRMT10B, METTL27, YTHDF1, YRDC, HNRNPC, THG1L, METTL16, RBM15, METTL17, DUS2, GTPBP3, METTL14, TRMT5, ALKBH1, TRMT9B, FBL, TYW2, ADAT3, PUS7, NOP2, ADAT2, TRMT112, NUBP1, TGS1, PUS1, METTL4, CMTR1, APOBEC1, ADAT1, HENMT1, TRMT61A, SERGEF, NFS1, OSGEP, MPST, ADAD1, RBM15B, THUMPD2, SPOUT1, APOBEC3G, NSUN3, APOBEC3A, MRM3, TRMU, METTL15, MRM2, MRM1, MEPCE, TFB1M, ADARB2, CDK5RAP1, ADAD2, METTL1, ELP5, TRMT1L, EMG1, YTHDF2, HSD17B10, VIRMA, METTL8, OSGEPL1, TRDMT1, METTL2A, RRP8, TRMT11, LCMT2, TRMT6, NSUN2, TRMT61B, EIF3A, FBLL1, YTHDC2, FTSJ1, THUMPD3, RPUSD3, METTL3, RNMT, WDR6, ISCU, FTO, THUMPD1, ALKBH8, NSUN6, TPRKB, DIMT1, NSUN5, BCDIN3D, TRUB2, LAGE3, TRMT1, CMTR2, BUD23, RPUSD2

Column: 13059_2020_2009_MOESM1_ESM.xlsx-Tab1-Unnamed_3
Caption: history of 90 RNA modification writers as well as the gene expression patterns of **1**  Additional file 1: Table S1. List of human RNA modification–related proteins (RMPs) used in this study
Genes (61): CMTR1, PUS3, BUD23, TRMT13, TYW3, RRP8, TARBP1, TRUB1, RPUSD1, TRDMT1, TRMT10C, TRMT2A, CBLL1, METTL9, TRMT10B, ALKBH8, EMG1, SPOUT1, PUS10, NSUN2, MEPCE, FTSJ1, ADARB2, TRMT10A, ADAT1, RBM15B, DKC1, TFB1M, TRMT9B, TRMT1L, ZC3H13, PCIF1, TRMT61A, ADAT3, NSUN6, APOBEC3G, HENMT1, ADAD2, TRMT44, TRMT2B, VIRMA, MRM2, DCHS1, NSUN5, LCMT2, NSUN3, NOP2, ADARB1, THUMPD2, TRMO, TYW2, CMTR2, RBM15, METTL1, METTL27, MRM3, DIMT1, ADAT2, METTL16, RPUSD2, TRMT11

Column: 13059_2020_2009_MOESM6_ESM.xlsx-Sheet1-Unnamed_1
Caption: such as LAML, display low Pearson correlation values between matched tumor-normal samples (r2 = 0.8**6**)  Additional file 6: Table S6. Dysregulation scores of significantly dysregulated RMPs
Genes (41): RBM15, DKC1, QTRT1, LAGE3, MPST, WDR6, NSUN6, METTL9, TRMT5, ADARB1, TRMT11, METTL17, VIRMA, ISCU, ADAD1, BUD23, APOBEC1, ID1, FBLL1, TRMT9B, ADARB2, HSD17B10, TFB2M, YTHDC2, HNRNPC, METTL27, TRMT2A, EMG1, TRMU, ZC3H13, TRMT112, APOBEC3G, TARBP1, SERGEF, ADAD2, ADAT2, METTL8, FBL, METTL1, APOBEC3A, HENMT1

Column: 13059_2020_2009_MOESM4_ESM.xlsx-Sheet1-Unnamed_3
Caption: testis-specific RMP functionalities are evolutionarily conserved (Fig. 2d, see also Additional file 13: Figure S**4**)  Additional file 4: Table S4. Duplication events of Catalytic RNA Writer Proteins (RMWs) with tissue and target specificity information
Genes (34): ADAT1, TRMT10A, METTL2A, ADAT2, CMTR1, MEPCE, ADARB1, NSUN4, FTSJ1, TRMT11, PUSL1, RPUSD2, NSUN5, DIMT1, MRM1, AICDA, DKC1, TRUB1, ADAR, PUS7, TRMT2A, THUMPD3, TRMT61A, TRMT5, TRMT10B, FBL, RPUSD4, NOP2, BUD23, TRMT1, TFB1M, APOBEC3H, TRMT9B, MRM2

Column: 13059_2020_2009_MOESM4_ESM.xlsx-Sheet1-Unnamed_6
Genes (46): ALKBH8, FBLL1, TRMT61B, FTSJ3, TARBP1, RPUSD3, NSUN3, ADAT3, THUMPD3, PUS7L, TRMT10C, ADAR, NSUN2, METTL27, THUMPD2, PUS3, NSUN7, TRMT10B, METTL8, BCDIN3D, ADAD2, PUS1, TYW2, TFB1M, APOBEC3A, TRUB1, TRUB2, ADARB1, ADAD1, METTL6, RPUSD1, ADAT1, TFB2M, CMTR1, ADARB2, MRM3, FTSJ1, APOBEC1, NSUN4, TRMT2B, NSUN6, CMTR2, METTL2B, APOBEC3G, NSUN5, TRMT1L

Column: 13059_2020_2009_MOESM3_ESM.xlsx-Human_and_Mouse-Table_S3_Tissue-specific_RNA_modification_related_proteins_RMPs_in_human_and_mouse
Caption: and mice, using publicly available RNASeq datasets [45–47] (Fig. 2a, see also Additional file 1**3**)  Additional file 3: Table S3. Tissue-specific RNA modification–related proteins (RMPs) in human and mouse
Genes (75): APOBEC1, YRDC, APOBEC3G, YTHDF3, ISCU, PUS10, TFB1M, ZC3H13, METTL9, METTL1, NSUN4, JMJD6, TGS1, TRMT1L, WTAP, ADAT3, ADAD1, SERGEF, MEPCE, CMTR1, HENMT1, NSUN5, EIF3A, ADARB1, CBLL1, ALKBH5, TRMT9B, THUMPD3, RBM15, MOCS3, TYW3, FBLL1, YTHDC1, NSUN7, HNRNPC, PUS3, ADAT1, TRMT2B, BUD23, TRMT5, HNRNPA2B1, NSUN6, RPUSD4, THG1L, LAGE3, TRDMT1, GTPBP3, ELP5, NSUN2, PCIF1, SPOUT1, ALKBH3, NFS1, METTL6, ELP1, TRMT10A, DUS2, TRUB1, RNMT, ADAT2, METTL27, OSGEP, TARBP1, QTRT1, TPRKB, OSGEPL1, ADAR, TRUB2, HSD17B10, MPST, ADAD2, APOBEC3A, TFB2M, ADARB2, RPUSD3

Column: 13059_2020_2009_MOESM11_ESM.xlsx-Sheet1-Table_S11_Uniprot_list_of_the_ortholog_main_catalytic_RNA_writer_proteins_in_the_representative_species
Caption: our analysis, which resulted in a final table of RMW ortholog proteins (Additional file **11**)  Additional file 11: Table S11. Uniprot list of the ortholog main catalytic RNA writer proteins in the representative species
Genes (99): ADARB2, TRMT10C, ADAT2, PCIF1, CDA, METTL2A, NOP2, ADAD1, ZCCHC4, TRMT61A, TRDMT1, PUS10, PUS1, FBL, NSUN5, NSUN7, CMTR2, PUS3, RNMT, METTL5, TRMT1, TRMT2B, THUMPD3, RPUSD4, ADAD2, MEPCE, ADAT1, MRM1, TRUB2, APOBEC2, APOBEC3F, EMG1, TRMT13, APOBEC3C, BCDIN3D, TGS1, PUS7L, ADARB1, ADAT3, THUMPD2, TRMT5, METTL27, TRMO, RPUSD3, NSUN2, HENMT1, LCMT2, APOBEC3A, ALKBH8, FBLL1, TFB1M, TRUB1, TRMT10B, RRP8, PUSL1, APOBEC3D, FTSJ3, APOBEC4, DIMT1, MRM2, DKC1, CMTR1, BUD23, RPUSD2, APOBEC3G, TYW3, NSUN6, APOBEC3B, SPOUT1, MRM3, TYW2, NSUN4, METTL15, TFB2M, TRMT44, APOBEC3H, TRMT1L, TRMT61B, TRMT10A, APOBEC1, METTL2B, RPUSD1, TARBP1, TRMT11, METTL3, METTL16, METTL1, METTL4, AICDA, METTL6, METTL8, NSUN3, METTL9, PUS7, METTL17, TRMT9B, FTSJ1, TRMT2A, ADAR
